Paper: PMC4123846
Source: Rummagene, which extracts columns of genes from supplementary tables. Genes are given as human symbols even where the study used another organism, and not in the table's order.

Column: pone.0101968.s001.doc-0-GeneName
Caption: number of genes associated with immune and inflammatory responses were found at 15 hpi (**Table S1**)  The DE genes associated with immune and inflammatory responses at 15 hpi. (DOC)  Click here for additional data file
Genes (18): HMGB2 MYD88 SFN MAPK9 GZMA AHCY C5AR1 GZMB EIF2AK2 TAP1 HMOX1 GZMH FCGR2B IFIT5 ADORA3 FCGR1A IFIH1 LIPA

Column: pone.0101968.pdf-1-Unnamed_1
Genes (8): CD40 CD302 CXCL2 CCL8 CXCL10 NLRX1 CXCL8 TAP2

Column: pone.0101968.pdf-2-GeneName
Genes (17): S100A8 XCL2 TLR2 OAS1 CCL2 FCGR1A S100A9 SEC61A1 PPARG ADORA3 NFKBIA CD14 OAS2 PNP VEGFA CCL4 NFKB1
